Gene lists read by software from the paper's tables and supplementary files (Rummagene). Names were converted to human gene symbols, whatever the organism studied; row order is not kept.

Genes (1380): ATP6V1G2, ZNF799, SETD5, NDUFA3, CTNNA2, IFI44, NFKBIA, PPP1R12B, PIK3R3, KMO, PLXNB3, ZNF630, IL17RD, PAG1, GREB1L, STON1, OSR2, GLRB, PCDHA10, ALDH5A1, LMOD2, DOCK9, LRRC28, MEX3B, KDM3B, DPYSL5, NMRK1, SLC2A12, ANXA2R, AKAP3, RNF41, TKTL1, SCN11A, MYOZ2, VPS13B, TRAF3IP2, PSME1, ARHGAP28, IP6K3, KCNB1, HOXA1, ZNF224, PCDHA3, STK39, EPCIP, HBP1, NR4A3, ADAMTS5, TLDC2, BIVM, HSPB7, RNF227, NEXN, RAB7B, MFSD8, SOX6, LDLRAD3, MAMSTR, PPP1R3C, ANK1, BRD2, MAFA, YBEY, MUSTN1, ENPP2, IGF1, ZSWIM1, KCNN1, TBX15, JAM2, IGF2, UQCRC2, CCDC30, ZHX2, TSPAN18, ZNF423, CDKL5, TCHP, UQCR11, TMEM51, CCDC192, ZNF774, HACD4, MYF6, SLC46A3, EEF1A2, EIF4ENIF1, FOXO1, AGTR2, WNK2, INTS9, TCP11L2, PNISR, LRP1B, PABPC5, GRID2, RNF150, DCLK1, PCDH1, C9orf85, HS6ST3, CLIC2, TUBA8, PCDHB9, ZBED8, ZNF540, SLC9B2, ZKSCAN2, GOLGA6L9, COA5, PATJ, PTCH1, NEDD4L, ANKRD2, PDE7A, PIK3IP1, ARK2C, FZD7, PRDM10, MYOG, PDZRN4, DMTF1, IGBP1, DEPTOR, KCND3, WDR20, CARD6, TSHZ1, TP53INP1, AKR1C3, SPIDR, CTDSPL, PHLDB3, PPM1L, PANK1, SEMA3D, AGL, TTC39C, RHOU, PDE1A, KANTR, SLC5A9, TRIM55, FOXJ1, DNMT3B, HSBP1L1, RALGAPA1, FOXO6, LY75-CD302, SPATS2, ZNF280B, CASP9, CCL20, SNCAIP, CTNND2, TMEM242, SESN1, EML1, ERC2, RCN1, HSPA1L, PEX12, MTMR1, KMT2C, NXPH1, F8, WDR44, FAM53B, RNASEL, SMARCA1, MAP2K6, STS, CDK18, TCEA3, TRMT10B, TP53BP2, ABHD18, LEPROT, MYO16, USP9Y, SNRNP35, NIN, DIP2B, CCDC136, PRR36, KCNMB3, HPSE, C1orf105, CHPT1, SWT1, VGLL2, AUTS2, ZNF75A, CCDC177, MACROD2, SOX1, TBC1D32, TMEM178B, GARNL3, ZNF713, VPS37D, PTPRH, CERS6, CCDC141, EBF1, HOXB3, SYT2, ZSCAN16, THG1L, ABRA, GIGYF2, CKB, ST8SIA5, VN1R1, NDST3, PBX2, APOBEC3G, LMOD3, COQ9, BCLAF3, SERPINB1, PARD3B, ENTPD2, SPIN3, ARGLU1, GJD2, GLI3, LIFR, EYA4, NTNG2, PCGF3, SLC7A7, ILRUN, PCDHA6, LMBRD2, PRDX6, TSHZ2, KAZN, USP2, SIM1, KCTD12, GABARAPL2, HOXC4, UBR2, MTSS1, RRAGB, SLC25A23, TSPAN13, CAPN6, PTPRZ1, TBCK, SRSF8, FPGT-TNNI3K, ZNF234, POU4F1, PI15, ELAVL2, ADD3, CCDC28B, LPXN, IRAG1, GPER1, SAMD8, ACKR1, EPB41L3, BEND5, JARID2, ADGRV1, ATOSA, ZNF385D, EXOC4, SLIT1, ITPKB, GYS1, BCKDHB, KLHL41, ATG4A, EPC1, CRABP2, FAM171B, ZNF320, NCKAP5, ABLIM1, RASSF5, ANK3, ZNF594, IGDCC3, PRXL2A, APLF, SCARB2, PREX1, PAK3, PCBD2, TNNC2, SYT17, TCAF2, ZNF33A, FAM162B, TARS3, ASB4, FAM13C, AKAP9, ADCY2, NFAT5, EBF3, ANKRD13A, ABAT, SLC18B1, NEURL1B, SPEF2, NCKAP1L, OTUD7A, ZNF638, MAPK10, RWDD2A, ZNF432, TLR3, ST6GALNAC2, MAOB, NPR3, FUNDC2, MPDZ, TMEM254, RNF170, CSMD3, PCDHB4, ABCA10, NR2C1, MED28, H2BC21, AQP1, RPE65, GASK1B, MAGI2, DYNC2I1, ALDH1L1, LHFPL2, HSPB2, CD28, TMEM186, AACS, VPS13C, INTU, ATP8B4, PGM5, PCMTD2, GKAP1, GALNT5, PKP2, CPLANE1, AHI1, ADAMTSL3, THRA, SF3B1, TOP1MT, AGT, CASP4, IGFBP2, TMEFF2, MEIS1, TRMT9B, UTY, NR1I3, SGCB, APC, UNC80, ETFDH, CHODL, RTL9, MYO9A, ZMAT4, RARB, CLEC2D, EFCC1, NAALAD2, FAM124A, KLHDC1, TOM1L1, ZNF226, NACA, FNDC4, EPHA4, NR3C2, ZDHHC21, POLI, FRRS1L, ZNF711, NKD1, PLA2G4A, ZNF227, CCDC191, BCL6, RPS19, CHST15, RUNX1T1, PBX1, CALCRL, TOMM7, DDIT4, ZNF793, MSRB2, RBL2, PRDM6, TMCC1, DNMT3A, BPTF, SMTNL1, TSTD2, PDHB, CAMKMT, ZNF174, FAT3, SHISA2, PLCXD2, GABBR2, CAPS2, NTN1, ZFC3H1, RPL13, HIP1, MYOT, FAM13A, SPSB4, ITGB4, BRINP3, HOMEZ, CDHR3, CMTM1, ELAVL3, TTC23, TRAK1, HES5, RAB3D, PHF21A, DUSP22, TMT1A, KIF27, CYP2R1, ANKRD6, PRSS35, PJA1, FBXL7, GNG4, SIAE, GPC3, UFC1, PLEKHG4B, ACSL5, CAVIN4, TNFSF4, BTN2A2, RAB9B, SMIM10L2A, ZNF439, CSMD1, TPM2, TXNIP, ADGRL2, ASH1L, PCDHB12, C15orf40, NNAT, ABHD12B, IL20RA, DTNA, SMPX, ACTR8, TTC14, NIM1K, YIPF4, COX14, GRIN2B, ACVR2B, UBE2H, ARHGAP6, DENND11, CTSO, ZNF599, ADGRL3, RASD2, ALDH3B1, CLK4, MTARC2, ZSCAN23, STON1-GTF2A1L, CFAP126, ATP5MC2, ZNF189, ST7L, RBFOX1, LDB2, ARL10, KCNC1, CTF1, COX5B, FGF9, CC2D2A, NHS, CYSLTR1, SERPINB12, MLC1, SERPINB9, CERT1, CD302, PGCKA1, TMBIM4, STMN2, EGR3, PRLR, RTL6, BTRC, EYA3, SOX12, CCDC14, MBD5, CHD9, RBM4, EIF4A2, N4BP2L2, PHYH, ATM, FHIT, RAB40B, AGO4, DHRS7C, GLCE, MTURN, EYA1, COX4I1, TSPAN7, ZNF652, ARHGAP35, RNF144A, ZCCHC14, FGD3, HS3ST1, SYCP2L, TRIM71, WSCD1, ARX, EN1, TRAPPC2, RPAIN, ARMC2, RFX5, PGBD5, MDK, CLHC1, LGI1, SLC44A1, PCDHA1, ASB13, ZNF563, GSTA4, HSD17B4, SPINK5, NCOA1, PLSCR4, GSTM3, RCBTB2, VMA22, TTC8, ZNF283, GHDC, ZNF449, AFMID, ZNF112, FMNL2, HERC4, ZBTB7C, ZNF521, KMT2A, TUT4, RAB6B, TEF, MITF, VIPR2, LSAMP, ZIC1, KCNC3, CASS4, CNOT8, PPP1R3B, CMPK2, ADH6, FOXD3, UBE2QL1, MRLN, NPHP1, SLC22A3, ZSCAN1, MAP3K8, RPL13A, AGO3, ZNF585A, KCNN3, CHD6, KIAA0232, KIF16B, CNTN5, TNNT2, PCDHA11, LRRC2, RILPL1, CDC14A, ZFP28, NOVA1, ATP8A1, FAM110C, ZNF284, PCDHA9, TMEM220, PAMR1, CDH20, LNPEP, CCDC174, PCDHA2, HSD17B11, ENAM, ADCYAP1R1, UBN2, CDC14B, IFIT1, SPRY3, NTPCR, PCDHAC1, GXYLT2, ZMAT1, JCAD, PTGES3L, FAH, PPP1R14A, ZFAND3, EFNB3, CFAP43, QPRT, SDHAF4, SYNJ1, ASPRV1, SCN3B, REPS2, ROBO2, GDPD1, MFSD6, NLRC3, NRXN2, CCNL1, RAG1, MAST4, DMXL2, ZNF554, NCALD, DGKE, EFCAB7, PGBD4, CCDC146, TMEM62, GSDME, ACACB, ZNF354B, CCDC92, ARNT, ZNF2, SCAND3, GUCY1B1, ADH1B, ARL17A, PARP15, SHLD1, NKD2, TPRG1, SIRT2, CPEB3, AHCY, MAP6D1, CNTFR, ZC3H12C, TBC1D30, HEXIM1, TNNI3K, APBB2, RSPH3, KCNS2, ANKRD36B, CLMN, CNTN4, NFIL3, LRP2, ITGB6, PKIG, CHD7, PNPLA3, TFAP2A, SECISBP2, PLCB4, SUFU, NTRK3, ECRG4, CYLD, COL24A1, CCDC32, ZNF846, EEF2, CAV3, RIPOR2, ZFP2, SEPTIN4, ZBTB18, MRAS, ATG14, TTC12, GNAO1, XK, CALHM5, ECHDC2, MYSM1, PLEKHA2, CYP46A1, CPS1, TRIM6-TRIM34, ADPRM, MYL1, DNAH9, PCMTD1, FAM107A, DDN, FMO5, TP63, ZNF555, ARHGEF3, ARHGAP32, KREMEN1, EFNA5, SALL4, SOHLH2, CKM, PAIP2B, TANC2, DMRT2, STBD1, ACVR2A, SOX7, ANO1, PAFAH2, SKIDA1, RBM20, EMX2, ZNF546, VSTM2L, ZFP3, OTULINL, C12orf56, OSBP, AXIN2, TMEM169, C15orf61, ITM2B, ADRA2A, PCTP, PDGFD, PITPNC1, TM2D1, PCCA, ZKSCAN7, R3HDM2, PTN, SCN1A, ADGRF5, RBM47, CTTNBP2, CALCOCO2, GALM, ZC3H12B, PCDHAC2, ATP1B4, EVL, MAML3, ATP1B2, SPRYD4, HMGCR, NANOS1, POU2AF3, TMEM38B, GAB2, ZSCAN31, ZNF235, MYL10, ARHGAP21, COBL, ZNF610, GPRIN3, SLF2, WWOX, STIMATE-MUSTN1, BLOC1S1, PLPP1, MCC, CD36, BBS9, SQLE, HMBOX1, CFAP91, KCTD6, ATAD1, C11orf87, TVP23C, SAMHD1, ZIC3, ATRNL1, ENO4, ZBTB20, FAM181A, FHL5, RASL12, SSBP2, FAM47E-STBD1, RBM39, SERPINB6, SPAG7, TRIM16, IFT43, RAVER2, CALML4, DCP1B, EPSTI1, TIA1, JPH1, AKAP6, EFCAB13, LIMCH1, PRKCB, WT1, COXFA4, DECR1, HJV, CADM3, SH3BGR, PEX11A, ZNF836, JMJD1C, DOCK11, APOBEC2, MDM4, KLHL31, KLF8, PRKAA2, ZSCAN2, DNAJB9, GAMT, FMOD, RAPSN, MTTP, CENATAC, RARRES1, TMEM182, EGR1, ZNF568, ESR1, ACSS3, PTCHD1, RBPMS, KLHL20, BCL2, TNNT3, ZNF221, ERICH1, SNX18, MB, PCDH18, PIAS1, PLEKHD1, RBP1, NOS3, GPX7, ELF1, CLYBL, CDH7, SCN7A, GABRR1, GMPR, PCDHA12, GREM2, PPM1E, LYST, LMLN, ZNF461, MARCKSL1, CCDC54, ADAM17, FABP3, NOP53, KCNRG, GGACT, ARID1B, KIF21A, CALB1, ARHGEF6, RXRG, GPR135, APOL4, ZBED3, DCX, SEMA6D, PTRHD1, GOLGA8A, PLPP6, H2BC5, DMAC1, SLITRK3, SLC30A6, ANKEF1, DNAL4, CBLB, ZIC5, WNT7B, FLRT1, HIBADH, BID, ZNF33B, PCDHA8, ADGRB1, RPAP2, ZNF471, ATP2B2, VAX2, EIF4EBP2, C10orf71, RASAL2, IMPG2, FGD6, EFCAB6, ALG13, GABARAP, ZNF334, NEBL, NMNAT1, C19orf12, TBC1D8B, KCNJ4, CCDC152, BBOF1, ARHGEF33, CBFA2T3, FGF6, STOX1, SCN3A, MAP7D2, SKAP2, CACHD1, ADPRHL1, VEGFD, SRGAP2B, ARMCX3, FANK1, TCIM, STK32C, RAC2, H1-2, TSPAN33, ZNF780B, ZNF559, HNMT, PPP1R9A, DNAJB5, GLDC, C6orf163, DBT, YPEL2, PFDN5, KLHDC3, ZNF772, PCDHA7, ARL4D, MTUS1, EPN2, PCDHA13, CCDC68, RGL1, DUSP16, COL19A1, H4C8, RBFOX2, LYRM9, YIPF6, RAPGEF5, PPM1K, CPT2, USP30, HOXA3, CHCHD10, PPL, IGSF11, ART3, SPECC1, MEGF10, GHR, TET2, DACT3, RETREG1, NXPH4, NFIB, MOB3B, IKZF4, WNT3, RAB5B, KIF1B, TRIM13, PCBP4, CYP39A1, SELENOP, TMEM163, ITPR1, FMO2, PPP1R21, ZMYM6, SLC1A6, ELAPOR2, SMIM10L2B, TMEM64, LRP6, NRK, FAABTP, OSTN, LAD1, NLGN1, DENND4C, SH3YL1, PRKAB2, HEYL, RORB, ZNF558, OSBPL1A, LGI4, KCTD16, MDH1, RFX4, ZNF606, RAI2, CACNG8, SUSD3, MSL3, FIG4, BAZ2B, TPD52L1, MT-ATP8, TRIL, HSPB3, SSPN, MTA3, FLRT3, TUBE1, SGCD, ANKRD36, FBLL1, GRIA4, VWDE, MASP1, MEX3A, MCEE, SULT1C4, CRISPLD2, SLC1A3, MCTP2, POU3F4, MOK, NMNAT3, ZNF490, STAC2, JHY, NR6A1, PARP9, IFI44L, LRCH3, RNF125, PRKX, TAB1, KCNE5, ZNF10, SAP30L, SERPINE3, DISP1, ATAD2B, ENOX2, TENM1, SOSTDC1, ST18, TRIM63, KIDINS220, KY, PAQR8, PTPRN2, HCFC2, ASB5, MAB21L1, KCNQ1, RIPPLY3, SUPT7L, TBC1D4, TMTC2, MEF2C, PAK5, GIT2, BKGD, ZSCAN30, USP49, ARMCX1, CCDC69, IRX3, COX6A2, NAPB, APCDD1, AMOT, GRIK2, AKNAD1, ZNF583, IDH1, CSRP3, ODAD4, PTPN21, SORL1, PRKAR1B, TNXB, PRDM8, GPR62, ZNF550, SMIM26, PPP1R3D, ZNF775, ZFP90, TTC3, CLCN5, MLIP, ZBED6, CACNA1D, ANK2, ZNF222, MMAB, HENMT1, FBXO38, SATB1, NDST4, GRK3, FBXW7, SYBU, ZNF233, C6, PDE5A, SERP2, SETD7, SH3BP5, ASTN1, ARMCX6, ADI1, HS3ST5, ZNF383, CEP19, MAPK4, ATXN3, C19orf47, RASL11B, ZBTB8B, VAMP2, HOXC5, IGIP, IFIT2, RBM24, NBEA, DFFB, MIEN1, SOBP, ENPP4, MAF, CEND1, ZMAT3, PCDHA5, KCNE3, LONRF1, CFI, GCK, CNGA3, NOL3, DNAJC12, FOXA1, PUM1, A2M, SMTNL2, RACK1, CECR2, SHPRH, RCAN2, ZNF605, RNF146, DTX4, ZNF397, ZDBF2, KCNJ10, ZNF84, LBX1, VWA8, ECM2, CXCL16, GTF2I, MRTFB, HTATIP2, SPDYE5, CRYBG3, TOGARAM1, ALKBH2, PLPPR1, ATP8A2, ZNF571, TTBK2, NDUFA13, TMEM132B, SLC12A6, HOXA4, ZKSCAN5, TMEM100, MON2, CCDC39, SLCO4C1, C12orf76, PMP22, KIF6, ANGPTL2, HLCS, BCORL1, EPHA3, NLGN4X, TMTC1, RCSD1, NMI, PPFIA4, FILIP1, GPX3, DYRK1B, DLG2, MATN3, ITIH5, AKNA, ZCCHC12, DES, ARHGEF9, SLC67A2, MKRN3, EPB41L4A, CBY1, AFAP1L2, LGI2, MTARC1, FKBP5, LRIG2, TDRD7, C17orf100, FAM13B, SEZ6L, KDM7A, WIPF3, NAPEPLD, HIPK3, MARK4, FYN, HSPB8, MANEA, MAP3K15, ANXA9, ZNF790, PCDHA4, NHLRC3, NCOA2, RERG, TNRC6B, ZNF548, ARPP21, N4BP3, ORMDL1, TUBB2B, GYG1, ZSWIM5, PLEKHA4, GRM3, SELENOW, TIGD7, SALL2, PTK2B, DPY19L2, OCEL1, CAMKV, C1QTNF7, KCNT2, REV3L, ZNF155, ZSWIM7, CPEB4, PIK3R1, FAM227A, RAPH1, CLIP4, POPDC1, PAAF1, GCNT2, PKD2L2, TMEM255A, PRKAR1A, ANKRA2, SLC40A1, B3GALT5, DZANK1, DZIP1, PRKN, NFIA, ZNF248, MAGI1, IMMP2L, ZNF358, WNT2B, ZNF852, RASSF4, PTGR3, GNG7, SPATA6, PNMA8B, LUC7L3, RGCC, TAC1, CXCL6, ATF7IP2, POLR3D, ZNF577, MTERF2, ZNF454, ZNF343, OSTM1, EYA2, KCNN2, ZFP14, LRRC39, FLRT2, GDF11, MAP1LC3C, L3MBTL3, SCD, ATXN7L1, GAB1, PCDH7, CDADC1, ZNF385A, TRIM5, SMDT1, H2BC4, ZC3H11A, RFTN2, RBFOX3, TNNI2, STXBP5L, STARD5, CREBZF, KAT6B, EIF3F, ZNF512, PLXDC2, ZNF573, KLHL24, FSIP2, FAM117A, DNALI1, ABCA5, GREB1, SLC4A4, PRRG1, LYSMD1, CLDN10, LRRN2, RASSF3, RUFY3, ZNF350, ALDH6A1, SENP7, STAC3, ZFYVE9
Column: elife-76649-supp1.xlsx-13_FILT-0_2-cluster-5-gene_name

Genes (1261): ZNF181, EEF1G, ITGA8, DRC8, POTEF, ZNF385C, RPL12, XKR6, PREPL, ZFYVE16, NUDT14, SPAG1, ST8SIA1, B3GALT2, ZC3HAV1L, MOB1B, DNAH7, PRMT9, PHF20L1, ZNF443, DMAC2L, SAMD13, C3orf70, FDPS, CEP68, COG6, PDHA1, ABCB5, BRWD3, MTIF3, PGM1, GRIN2A, KLF5, ZBTB34, ZNF462, PPCS, KRABD5, SYT14, ZNF287, ADAMTS20, PHYHIPL, CASD1, ARSK, UBXN2B, TCEAL7, ZNF776, DTWD1, SMAD1, BCL11B, DORIP1, PALMD, SESN3, CUL5, IL16, GNG2, PARP16, MLLT3, RPLP1, KCNK15, GPATCH2L, INA, DENND5B, ZFPM2, CDC37L1, IQUB, CDH8, PDE6A, MEF2A, KLHL13, ACSM3, TMEM170B, FGFR3, PIKFYVE, RPL11, HELQ, ZNF214, LINS1, GUCY1A1, ITPR2, ZNF624, HEY1, PPFIA2, TMLHE, FMN2, POU6F2, ZKSCAN8, CREBRF, PDE2A, RMP64, ZFP37, ABHD6, RESF1, CEP350, WDR26, KIAA1958, IFTAP, SFT2D3, KCNS3, UBE2E2, THAP2, ARHGAP42, TMEM47, WARS2, ZNF484, FCHSD2, TXN2, NRCAM, CIB2, KLF12, SLITRK1, CXADR, FAM76A, LIX1, IAH1, ZNF160, KICS2, ZNF395, CHURC1, PTEN, TRAM1L1, SNX24, ESPN, NELL1, KANSL1L, MGAT4A, INPP4B, LPAR4, IFT81, EFEMP1, CEP70, ZNF438, ZNF501, CABP7, TLCD4-RWDD3, NR2F2, SVBP, ZNF225, ACTR3B, LMBR1, TDRP, CDH10, ETFRF1, GRIK1, ZBTB26, ING2, KLHDC10, CAVIN2, ZMYM2, RPL28, ICA1L, RCOR3, FBXO48, STRADB, SNTB1, PELI1, CYP1B1, KLHL27, LAMP5, UBE2W, FAM120C, HOMER1, ANKRD12, RIMS4, ATG10, ABCC2, FSD1L, TSC22D2, UBTD2, PDE4D, ADARB2, ZNF557, FAM185A, ZBED5, PPP2R3A, CCNB1IP1, ARL15, SLC35A5, HDX, ADAM22, RRM2B, UQCRB, NDUFA1, SRGAP2C, PTPN4, PNMA2, ZBTB37, CFAP61, RPS29, STRIT1, USP46, DYRK1A, ZNF280C, CCDC169, MAPDA, DCAF6, ITGB8, ZNF738, DENND1B, PRDM2, ZNF626, S100B, ACSL3, PKIA, TNKS, SNX13, FAM184A, TMEM170A, ZNF229, TCF4, KLHDC2, TAPT1, MAGEF1, ACAT1, C9orf72, KAT2B, VEGFA, AKAP7, REL, MEGF11, USO1, TPPP3, FSCN3, PPP2R2C, ATP5PO, RPL18A, LRBA, OXR1, GBP2, COX7B, CA9, MDH1B, ZFP30, PPP1CB, USP25, TRAPPC6B, ZNF780A, ROR1, TRAPPC11, MECP2, RPL26, NUDT4, PPARGC1A, TCAIM, PAX6, ANOS1, ZNF140, C18orf32, TSEN2, AK7, TMCC3, SDHC, DZIP3, SPMIP4, TCF7L2, GNAI1, TRERF1, DENND6A, GPLD1, OMD, PRIMA1, CTSS, CALN1, EEF1AKMT3, P2RY1, OPCML, P3R3URF-PIK3R3, NTF3, MAN1A1, GOLGA4, DNAJC28, KBTBD11, RHCE, EPM2A, RPS6, CPM, RAG2, RANBP3L, RPS4X, UQCR10, TNFRSF19, TOB2, CFAP300, AMN1, CBLN2, POLR1D, RPS8, RPS9, ZNF615, BMPR1A, RPS14, MYCL, CEP162, RAB2B, CLVS2, KLHL28, PLA2G12A, SH3BGRL, CASP1, RNF13, ARLN, PRRG3, RPS27A, ATF7IP, GUCY1A2, DUSP19, BMERB1, ELF2, TMEM106B, JAK2, CORIN, TXLNB, STOX2, COX11, MKRN1, PPP2R2B, DIPK2A, CCDC126, NEMF, SUDS3, HSPB6, AQP11, ALG10B, CACNG7, BRK1, ABI3BP, ARRDC4, TMEM35B, CSGALNACT1, CSPP1, PCP4L1, MYMX, RPL3, ZNF41, RGS2, CRACD, NSUN4, ZNF613, MOSPD1, CEP290, KRCC1, AK3, SAMTOR, ERCC6L2, FIGN, SLC5A12, UBR3, TUBA1A, RPL37A, LINC02210-CRHR1, GOLM2, ST6GALNAC5, ETV1, KPNA5, UGGT2, PRPF38B, DNAJC27, WDR7, ZNF302, RPL41, SECISBP2L, LINGO1, EIF3L, PGBD2, ZNF791, GNPAT, NRG4, FILIP1L, CDKN1B, ZNF8, ZEB1, INSIG1, PURG, RHOBTB3, CAB39L, ZFP62, DAAM1, MED11, SOS1, ZNF552, CRYAB, USP28, SYCP3, SLC25A36, KCNIP1, OTUD1, ZNF250, RPS23, MRPS14, RBM43, RPS13, COX7C, DYNC2LI1, PRKG1, MAP2, IL1RAP, SOX21, ZNF182, DNAH6, GPM6A, TPT1, SLITRK5, HYCC2, CCNJL, SERGEF, JAKMIP2, PLEKHG7, MMAA, DET1, STAU2, RPL32, FASTKD1, SPAG6, POU3F2, ZC3H8, KLRG1, FAM8A1, ASCL1, SPDYA, ACADSB, FBXO25, ZNF572, BICRAL, BTG2, TRAPPC2L, PIGP, HOXB4, ZNF91, ARL4A, ZNF280D, SIAH3, TMEM243, NECTIN1, FGD4, USP53, SLITRK6, CREB5, NFKBIL1, SPAG16, FBXO4, KBTBD7, YAF2, MSI2, RARRES2, FAM161A, ALDH7A1, CHIC1, MCU, SPX, ZDHHC15, VWC2, TECRL, RAD50, PRPF39, PLEKHA1, CDK15, RNASET2, SNX27, PLEKHB1, CLDN22, MBP, RSRC2, CCNT2, SLC1A1, PRR32, WASF3, CA14, SHISAL1, PDE9A, CD101, ZNF655, PPP1R3A, MRS2, CADM2, C5orf15, ZNF431, RAB33B, SCP2, ZBED8L, RIOX2, SCAI, NUDT7, SAMD9, DEPDC7, FBXO15, TIMM10B, PREX2, RMDN1, TAOK3, SLITRK4, MRPL45, ACBD7, ZNF608, CAMLG, HIBCH, ATP5MJ, DPY19L4, REXO4, TXNDC16, POPDC3, ETNK1, DHFR2, TRPM3, WSCD2, ZNF510, NDUFB5, ZNF429, RASSF8, ZNF264, KCNF1, PHKB, SCAMP1, LRIF1, ZNF195, EXOSC7, IL17RB, CRB1, ZNF879, TNFSF13B, ZNF32, CES2, INS-IGF2, INTS6, ESRRG, MBTD1, UBE3D, EIF1AY, HELZ, HMGN3, S1PR1, POLR3GL, PDCD4, TRIM69, ARV1, BCHE, ACYP2, GPR137C, OCIAD1, CNTD1, C22orf15, ZNF286A, RIMKLA, ZNF223, GID4, FGF13, IRX1, GABRA2, FZD3, PCSK6, SCML2, ZNF709, C5orf24, ZNF329, ZNF197, SOX11, CDKL3, SEPSECS, YIPF7, ANKRD26, ZNF81, RNF217, MYL2, NWD1, PCDH20, ARFGEF1, SPATA13, RIF1, GLIPR2, FBXO34, CD200, KCNMB2, SASH1, SOX3, CCNG1, GDAP1, FNTA, IFT80, MSMO1, TRIM9, CCSER1, LSM14B, SCT, ZFAND5, ZDHHC4, FITM1, ACBD3, ATP5PD, DENND4A, BDKRB2, DSCAM, WNT4, SLITRK2, KRT40, EXOC6, SALL3, DLD, BTG1, NAB1, SHC3, HTR2A, SHTN1, CRPPA, HMGN5, KLHL15, SLC25A6, LMX1A, SOX2, RPL18, KDM3A, USF3, ANKRD17, DMC1, ETFBKMT, RSPO3, RPS3A, FBXL5, PLP1, BRD10, SENP8, USP34, RPL22, ASB7, ZNF556, ELMOD2, NFATC2, PTGR1, SNTB2, TDO2, PARP8, CSRNP3, SCG3, SREK1, PDE11A, DNPH1, USP44, KIF17, AASDH, SNX16, KCND2, ZNF300, RMDN2, MED12L, KIRREL3, CIPC, ZNF704, TRAF6, MIMS2, NRN1, ZNRF2, HINT3, MYEF2, COXFA4L2, ANKS1B, SHROOM3, PGAP1, CFDP1, MTM1, CYB5R4, RGS9, MATN2, PROX1, TRNT1, RPL21, CCDC102B, HOXA2, WNK3, CDIN1, PNMA8A, APPBP2, SC5D, ZHX1, RNF180, FGGY, C1QTNF3, GATM, TUNAR, RFXAP, DRGX, ZMYM4, GPSM2, MTRES1, EIF3E, RPS27, COMMD3, TLE2, BEX2, ZC2HC1A, NR3C1, MXI1, CTNNA3, HECA, AP3S2, LRRC75A, ATP6V1F, RPS15A, RGS7BP, FUT9, FAM228B, RNF103-CHMP3, ZNF382, FKBP3, UBE2E3, CEP83, PLEKHA8, EEA1, HOXB8, EEF1A1, ZNF527, FAM181B, RNF19A, NDUFA8, CFL2, CELF2, RPL35A, MSANTD4, PLA2G3, ZNF254, CSPG5, RELL1, SOX5, NRXN1, PPP1R14C, RPL9, SPG11, TEC, TFDP2, RPL31, ARL6IP5, C2CD5, CCDC160, VHL, VSNL1, ZFY, USP47, LRCH1, RNF32, RIMKLB, ISM1, ZNF518A, CCND2, TNIK, C11orf71, ATRX, DACH1, TRIQK, TCAP, CTNNBIP1, ZNG1B, STARD4, VEZT, ID4, GOLPH3L, MLH3, RUBCNL, LOC102724560, NCK2, ANKRD46, ZNF566, EFCAB14, ZNF34, CIMAP3, SOX9, FBXO16, PAN3, ZC3H6, RRAGD, TBX18, NOA1, SOX8, IRAK3, ANGPT1, RPS6KA6, RPL4, HMG20A, UPF3B, RAB4A, METTL8, FAM120B, RPS11, ELAVL4, STX7, LRRC3B, SH3D19, SMAD4, PHF10, N4BP1, CAP2, SALL1, RPS4Y1, GBX2, COMMD3-BMI1, ZYG11B, ZNF677, STXBP4, UQCC6, HPCA, DYM, IGSF10, SNAP25, ENKUR, ADAM28, ZNF322, SOX4, MFAP3, QKI, NTRK2, EML5, IL7, FAM187A, PLAG1, MTHFD2L, MTNAP1, DAB1, CDKL2, MYCN, PLAAT1, ZNF141, ZNF25, PPP4R4, C1orf115, ELMOD1, CEP112, ZNF529, ST6GALNAC3, OTUB2, TNFAIP6, HDHD2, NIPAL3, SLC16A10, NCOA7, USP51, CREG1, LMO3, FAM217B, BACH1, CCDC186, KANK4, LGALS3, ZNF691, H2AC6, ATF2, TAFA2, PHC3, GRM5, RFX3, ARHGAP12, LZTFL1, SLC25A53, ZNF253, RPS3, RPS18, KIAA0408, ZNF420, CGGBP1, BCAN, SLC35G1, TOX3, ADGRB3, ZSCAN20, TSPAN12, SLC35F5, MBLAC2, RAPGEF4, LDAH, PPP2R5A, CA10, FXR1, RC3H1, PROS1, RPL15, KDR, KIAA0825, STK3, BEX3, PAXBP1, DCUN1D3, ZNF12, CCNG2, HEY2, SPATA17, CCDC169-SOHLH2, NIPSNAP2, XPA, GPATCH2, ZNF658, AMACR, FGF4, B3GAT1, DIPK1A, LPAR6, MAK, RCOR1, XIRP2, ZNF883, MDGA2, FBXL4, ZFHX4, ABHD17B, SYNPO, ANKRD65, ASB8, ZBTB41, LRRN3, KLLN, ZNF391, B2M, RBM25, ZBTB10, HSF2, SOS2, LMX1B, UCP2, THRB, MT3, GRIN3A, FRMD3, ATP5ME, EGLN3, ACKR3, SPAST, YPEL5, H2BC15, HOOK1, TCEAL1, NPAS3, RTL8B, MBOAT2, SUSD4, CEPT1, CHMP3, ZNF24, PSD3, ERBB4, IRX2, CMTR2, RND1, GALNTL6, TMEM17, VPS13A, FGF7, GPM6B, CYB5A, SYNJ2BP, CA5B, DGKB, PIAS2, PRDM5, AFTPH, CNOT4, RPL27A, RASSF9, CBS, ZKSCAN3, ZNF506, RAP2A, RPL30, NRAP, TMX4, FNBP1L, NDNF, CRBN, DPH5, ALKAL2, RORA, JAZF1, TMEM67, ZNF416, PELI2, CFAP68, VPS41, LRRC7, RPS25, B3GNT2, RPL7A, FBXL17, ZNF285, RPL39, CARF, RBFA, ACYP1, VASH2, BRWD1, RALGPS2, PIR, RPL36A, MPC1, UPF2, MAP3K7CL, MAN1A2, MICU1, RPS28, EPC2, FPGT, FYRD1, FAM174A, HLX, H1-0, NELL2, KYAT3, RPRD1A, SCN2A, RPL37, ZNF136, XKR5, RPL29, PNRC1, TAFA4, EDN3, COL6A6, CD47, LITAF, LMBRD1, RPL34, CLDN1, CYYR1, ZCCHC3, ACSL6, DCAF10, PCSK2, ADGRG2, CD4, QTMAN, ZFAND6, KRIT1, AKAP11, TTLL7, RGS16, NGLY1, FAM227B, MAP2K5, XRN1, MCHR1, ZNF678, CACNB4, LGALSL, INTS2, PIK3C3, ZNF570, GPD1L, HMGCS1, PTGFR, MTUS2, SERF2, RPL36A-HNRNPH2, TMEM167B, RPL23, PDE8B, PRL, DTWD2, BCL11A, ZNF891, TRIM23, FGFR2, CFAP418, MPC2, NLK, LTA4H, SH3GL2, ST8SIA4, THOC2, MIER3, NUDT12, SLC3A1, KCNK10, BTBD3, ZNF808, TMOD2, PITX2, MRPL33, ITSN1, RPL17, TCEAL4, ZNF470, CACNB2, ZEB2, ZNF532, MSX1, SLAIN1, CEP126, CHL1, RPL17-C18orf32, DRC9, RC3H2, DEGS2, PCDH15, MTX3, PTPRT, TLCD4, NAA16, SYNC, RBMS3, SMAD9, NPY1R, TRMT13, TMEM161B, MB21D2, UBL3, STK38L, MINDY2, EIF4B, SNAPC3, NKAIN2, ZC3H10, ATG9B, ZNF493, SETDB2, TBCEL, MACROD1, PRUNE1, KCNQ3, TTC9C, AUH, COX6B1, FAM229B, PCDH11X, LANCL1, PABPC4L, NLRP1, LRCH2, SBSPON, PCYT1B, OAZ2, VPS54, FAM151B, WIPF2, METTL25, C16orf46, OMA1, MSTN, SYT13, ZNF616, DIRAS2, SBK2, GPATCH1, ELOVL2, FAM167A, DBI, NRARP, MEOX1, RGS6, RAB3A, VAMP8, ZNF737, PRELP, ZIM2, ARL1, RPS6KA5, CELF1, HECTD2, NRIP1, TMEM9B, OSGIN2, POU3F3, CNOT6L, FTO, RWDD3, WDR5B, ZDHHC17, ZBTB8A, PPP1R1A, FAM135A, MAPT, GFRA2, MYOD1, VSTM2A, GCH1, RPL7, RPL5, PEG3, KATNBL1, SH3BGRL2, PHOSPHO2, JMY, DNAJC18, PRKACA, CPLX1, MLLT11, WDSUB1, HFM1, MOSMO, ZNF844, TMEM135, SCAPER, GRIA2, PEX2, ZNF396, SCRN3, TUG1, LOXHD1, ZNF268, IRX5, TRIM67, ANAPC16, MAOA, MGST1, MARK1, HOXD8, TET3, PEG10, MINAR1, COX6C, PLCL1, OFD1, SMIM20, BMP7, SSBP3, TUBA4A, AK9, XPR1, GAREM1, ZNF536, RPL10A, ZNF708, KLF3, PEX1, STX17, PLEKHG1, DNAJB14, SRSF11, SLC24A5, RPL27, ZNF20, TCF12, FAM3C, KAT14, COMMD6, CCDC121, NIPSNAP3A, PM20D2, MLLT10, DRAM2, CHRDL1, BORCS7, TRIP11, NME5, SPATA7, CYP51A1, GABRB3, TBC1D12, FABP7, MMRN1, EPM2AIP1, ARID4A, OPTN, CEP85L, GOPC, DTX3L, ZNF880, SLN, MPPED2, ZNF175, BCL7A, ESRP1, ZNF674, RBM41, ABI2, ACOT13, LRRTM3, SCYL3, RMND5A, KIF24, LRRD1
Column: elife-76649-supp1.xlsx-14_FILT-0_2-cluster-6-ensembl

Paper: PMC9377800 (part 4 of 8)
